Paper: PMC10980110
Gene lists read by software from the paper's tables and supplementary files (Rummagene). Names were converted to human gene symbols, whatever the organism studied; row order is not kept.

Column: media-2.xlsx-STable6-Unnamed_3; media-2.xlsx-STable7-Unnamed_4
Genes (13): ADAMTSL3 ADCY3 DAOA FAIM2 FTO LEPR MC4R OLFM4 RAB27B SEC16B TENM3 TFAP2B TMEM18

Column: media-2.xlsx-STable8-Unnamed_6
Genes (65): ADAM23 ADCY3 ADCY5 ADCY9 ALKAL2 BCDIN3D BDNF CADM1 CALCR CBLN4 CCNL1 CMKLR2 DLG4 DLK1 EFCAB8 EHBP1L1 ELP3 ESR1 FAIM2 FTO GALNT10 GCK GLP1R GNAI3 GNPDA2 GPR61 GPRC5B GPSM1 HHEX HHIP HNF4G HOXB5 KLF14 LCORL LEP LEPR LMX1B MATCAP1 MC4R METTL15 MLXIPL NCOR2 NEDD4L NEGR1 NR5A2 OLFM4 OPRM1 PCSK1 PLCE1 POMC PRRC2A PTCH1 RAB27B RANBP17 RIN2 SCGB1A1 SEC16B SH2B3 SH3GL3 SLC39A8 SLC45A3 TFAP2B TMEM18 TNNI3K UBE3D
